Paper: PMC9444347
Gene lists read by software from the paper's tables and supplementary files (Rummagene). Names were converted to human gene symbols, whatever the organism studied; row order is not kept.

Column: 10-1055-s-0042-1751302.nxml--Unnamed_0
Caption: Ct values obtained at the end of each study. Statistical analysis was performed ( **Table 3**)  Gene expression values of controlsC1C2C3C4C5C6C7C8
Genes (6): C5 C3 C4A C2 C7 C6
